Paper: PMC12271601 (part 2 of 3)
Source: Rummagene, which extracts columns of genes from supplementary tables. Genes are given as human symbols even where the study used another organism, and not in the table's order.

Column: mmc2.xlsx-Control_cells_01-Gene_Symbol
Genes (441): TUBB3, CCT3, PYGB, RPS4Y2, LYN, PRDX4, YWHAB, TUBA1C, AP2B1, TOP1MT, RPL24, RPL10A, YARS2, KRT2, CKAP4, THRAP3, NUCLEOLIN, RPL12, SMC3, AP2A2, JUP, COPA, YWHAQ, EEF1G, CLTC, PGM1, HNRNPU, TTBK2, RPN2, TUBGCP2, SMARCA5, RPS18, DDX39B, ARPC2, DNM1L, TUBA4A, UBA1, SF3B1, H2AC6, PYGM, CA2, PES1, PCBP3, HNRNPCL1, NPM1, SNRNP200, COPB1, NPEPPS, KRT27, XPOT, DSG1, RPS23, ACTBL2, RAC3, ACTA2, RPS3, KPNA2, PRDX6, RAB3B, HSPB1, RPL13, EFTUD2, RAC1, PRPF8, RPS11, MTHFD1, H2BC14, H2BC17, BCOR, NCAPG2, ACTC1, YWHAG, TMPO, DLG5, GNAT2, TUBB4B, PRSS2, PCCA, CUL2, STRBP, EIF3C, RAB39B, RPS3A, IPO5, RPL29, API5, RPS16, H2BC15, ACLY, KRT15, PGK1, HSPA2, BLK, EIF4A2, H2AC25, HSP90B1, KRT80, DDX17, ACTB, KRT75, KRT8, MYBBP1A, RPS8, CLTCL1, RAD50, CUL4B, TNPO2, ENO1, MCCC1, DDX18, RAB14, KRT10, SLC25A6, RPS9, HSPA8, BCORL1, H2AC1, TKT, IPO7, RPF2, CTNNB1, H1-2, DARS1, GNAO1, TRIM28, RRP1B, GANAB, SF3B3, RAB10, MKI67, KRT16, RPL27A, NOP14, TNPO1, H1-4, CDK3, RAB3C, ACACA, PSMD1, RPL7A, CDK2, PSMD6, ATOX1, CTPS1, XPO1, KRT72, H2AJ, TUBB4A, KRT5, SAFB2, S100A8, UBE2N, HSP90AA1, AK2, KRT222, H1-3, APEX1, ATP1A3, H2BC12, UBC, PRDX1, FYN, HSPA4, HSPA6, ANP32E, PRMT1, POTEJ, KRT24, H2BC11, TUBA1A, POTEE, WDR3, RAB1B, CANX, RPL3L, KRT6A, FGFR2, CAND1, DHX9, SAE1, FGFR4, UBE2E2, H2BC9, ADH5, STT3A, PFKL, ASAP2, CSE1L, RAB12, EIF3A, KRT1, CCT7, RAB1A, LDHB, KRT79, RPS27A, RPL19, PRSS1, KRTAP13-3, SLC25A4, RAB35, GNL3, RAB30, HNRNPF, SLC25A31, TUBA3E, RPL26L1, PCBP1, MTA2, BOP1, UBA6, TMX1, RPS6, PGD, HSPA1L, HNRNPH1, CKB, LBR, CARM1, VPS35, YWHAE, MCM3, PPP2R3B, GMPS, PRKDC, RAN, EPRS1, FGR, SCFD1, EIF3L, CCT6A, RPL17, EEF1A1, RAB8B, RPN1, RUVBL2, KRT76, FTSJ3, KRT17, NOC2L, TALDO1, H2AX, SNW1, GART, ACTG2, TUBA1B, SMARCA1, TUBB, PHGDH, DDX39A, ATP1A1, POTEF, BZW1, ATIC, ZNF562, MYH9, SHPK, RAD23A, H2AZ2, SLC25A3, UBE2T, CILK1, RAB4B, UBA2, PKM, MMP16, IARS1, RPS4Y1, DDX21, RPLP0, RPL5, TCP1, CFL1, ARFGEF1, TUBB1, SUPT16H, CCT8, LDHA, MTREX, H2AC12, HNRNPC, PC, GNAI2, RPL10, GAPDH, UBE2E1, AP1B1, KRT28, FGFR1, UBE2L3, PPP2R3A, RPL3, CHERP, RAB8A, PPP2R1A, KRT25, PPIA, RBBP6, DDX5, RPS14, HSP90AB1, NOC4L, NCBP1, RAB43, UBB, HNRNPM, GNAT3, PCNA, CDK1, NARS1, PAICS, H2BC18, H2AC7, TOP2A, UBA52, RPL18A, LCK, H2AZ1, RPL15, RAB3A, TUBB2B, NCAPD3, FEN1, RAB4A, CHD8, ACTA1, KPNB1, UBE2NL, KRT3, H2BC1, HNRNPK, KRT14, MATR3, EEF2, TRAP1, GTPBP1, EIF4A1, GNAI3, MYH10, RPS4X, ACTG1, TUBB2A, KRT77, ASNS, TRMT1L, ILF2, TUBB8, FABP5, PGK2, CR1, PTBP1, REEP5, PCBP2, SHROOM3, BCLAF1, LDHAL6A, KRT20, KRTAP13-4, KARS1, SFN, GNAT1, YWHAZ, KRT26, RPL11, H2BC3, RPL26, CFL2, POTEI, RPS15A, PRDX2, HCK, RAD23B, DYNC1H1, PARP1, GNAL, NAE1, SLC1A5, SEPTIN7, XRCC5, H2BC5, H2BC13, PPAN, RPL7, H2AC20, GNAI1, PSMD4, H2BC26, KRT7, TUBB6, RPL6, GFAP, SAFB, FARSB, H2AC21, CCT2, EEF1A2, ILF3, KRT9, RPS13, DHX15, SLC25A5, TOP2B, MCMBP, PPA1, APOB, RAB37, CDK20, FASN, RPL4, RAB3D, KRT13, YWHAH, FGFR3, CCT4, ACACB, RPS20, H2BC21, HNRNPL, LDHC, DSP, RUVBL1, KRT6B, CS, EIF3CL, GNAS, LTA4H, MSH2, PRDX3, MAK, NONO, UBE2C, SFPQ, YES1, KRT19, PYGL, LRPPRC, HUWE1, TOP1, UBE2E3, HNRNPA2B1, RPL27

Column: mmc2.xlsx-Contro_cells_02-Gene_Symbol
Genes (1034): RAD21, KRT6A, UBE2Q1, TLN1, HNRNPH2, KPRP, HSPD1, OTUD4, TBCD, YARS1, UTP20, RPS15, DYNC1LI1, KRT74, STT3B, TOP2A, TUBB4A, FGFR3, SUGP2, DRG2, RPS10, RAC2, SRRT, H2AC25, HSPA6, DIS3, PARK7, RGPD4, ATP1A2, TP53, ANXA6, CEP170, SFN, HSP90AA1, RPL22, RPS27A, CPA4, PGRMC1, DHX16, SUMO2, PHF8, CDK11A, KRT28, DHX38, RPL13A, H2AX, PTK6, UBAC1, HSPA1L, RPL4, KRT10, NPM1, SMC1A, YWHAE, AMPD2, MATR3, ARF5, DEK, SLC16A1, USO1, EML2, PSMA2, AP2B1, SNRPA, EIF4A1, KRT78, ADH5, H3-7, CALD1, ENSA, CAMK2G, HNRNPK, NDRG1, HEATR3, CSTF3, TUBB3, CEBPZ, UBE2S, ARF4, IPO5, DYNC1H1, H3-4, KRT38, RPLP0, CLTC, CASP14, POP1, CHD5, XRN1, HSD17B10, FKBP8, MAGOH, EML4, YTHDC1, TGM3, PGM2, LDHA, PRKDC, TPR, RRP12, H2BC1, H2BC21, WNK1, RAB1A, ZNF451, SLC25A4, PSMD11, LDHB, CCT4, PSMB1, DHX9, HNRNPD, COX7C, MDH1, AQR, MGST2, CSTA, NUCLEOLIN, GFPT2, LYPLA1, SIN3A, RBM26, CFL2, BCAP31, MEPCE, SNRNP70, CCT7, KRT75, RPS4Y1, USP7, TUBB6, NPEPPS, RPL36, SPRR1A, GNL1, NAA25, MCM7, ABCE1, NOP56, FASN, USP5, CCT5, LARP1, H2BC12, CIRSR, KRT222, RGPD3, BLK, FAM162A, CALML3, PGD, TARDBP, ENO3, PSMD3, LDHAL6A, OAT, SERPINB4, PPP2R1A, CDSN, GPD1L, BSG, PPP1CA, VAT1, RPL15, PLD3, PRRC2C, SF3A2, ATP5F1A, KRT24, KRT6B, FLNC, RGPD8, DDX51, S100A7, RPS3A, THOC2, NUP93, VARS1, ALDOC, RUVBL1, PYGL, LDHC, PRMT1, NAA16, H2AC21, FGFR2, GLO1, HAGH, SSB, H2AJ, EEF1B2, EXOSC10, TXLNA, PPAT, RPL30, RPL6, RPL9, RPL11, CBR1, LBR, NONO, DSC3, EIF3A, MCM2, LAS1L, KRT8, PSAT1, SEC24B, VAPB, DDX21, SRP68, GNB1, SMC4, JUP, UBE2NL, GFPT1, HEATR1, ATP1A1, MECP2, CHD2, SUB1, H2BC15, KARS1, CKAP4, LSM4, ACSL4, PSMA7, MACROH2A2, DDX39B, PSMA6, ZC3H18, WRNIP1, NAA15, TSR1, PSMA4, CDC27, DIAPH1, POTEI, GNB3, ZMPSTE24, HK1, TEX35, PSMD4, PSMD13, AIFM1, CMSS1, TIPRL, BLM, CTNNB1, UBXN1, RHOC, BCORL1, HBS1L, SLC25A3, CHD3, PRPSAP1, TUBA3E, PCID2, TUBA1C, TUFM, TUBB1, PITPNB, CFL1, KRT15, DDX39A, KDELR1, TBX18, REEP5, XRCC6, FTSJ3, CA2, KRT1, HNRNPU, PRDX3, TSN, AZGP1, IPO7, NUP107, HNRNPA0, PHF2, COPG1, C1orf35, ACP1, TMCO1, SMC6, H2BC3, GNB2, CHD1, TNPO3, HKDC1, MUCL1, CKAP5, ACTG2, H2BC17, RCC2, PCMT1, TM9SF3, EXOC4, CAPZB, IGF2BP1, SSR4, ACTB, KLB, ACACB, CAND1, SEC24D, ASNS, EEF2, MSH6, RBM25, LTF, GNB4, U2SURP, ACTC1, RUVBL2, ZNF280C, SMC3, KRT13, UTP3, CDC16, CALM3, MTREX, CBR3, GSDMA, RPL26L1, UCHL3, ITGA6, YWHAZ, VPS35, TUBA1A, H2AC20, TUBAL3, RPL24, CSE1L, HLCS, PGAM4, SEC22B, MARK2, STIM1, ST13, UBE2N, KRT27, KRT80, TUBB8, PCBP1, PSMB6, STAG2, GNAS, PKP1, PABPC1, MKI67, SNED1, CPSF1, MAP2K1, DYNC1I2, NEFH, SLC25A31, CAND2, CTNNBL1, UNC45A, UBE2Q2, ACTA2, PYGM, MLLT3, STT3A, SEMA6B, EEF1G, RPL35A, COPS3, FGFR1, H2BC13, DDRGK1, KRT9, FIP1L1, UBB, RPL14, CTBP1, PPP1CC, WDR43, DDX1, UBE2C, ADSL, SESN2, PPIAL4C, KRT19, KRT33B, RPS15A, RPL7, NCAPG, NUP153, RPLP2, RPL29, PABPC4, DDX50, TYMP, UCHL5, ZC3H11B, ZYG11B, TPI1, RAB7A, DDX46, PRPS1, ACTG1, ATP1A3, LYST, RAN, YWHAQ, LMNA, PPA1, GM2A, SLC7A5, DDX42, TUBA1B, RSL1D1, KRT18, H1-3, CUL2, AMOT, SART3, TRAM1, MID1, PGK2, TBL3, ALOX12B, CST6, ALDOB, PYGB, RPS4Y2, RPL19, RPL26, ATP5F1B, SLC41A3, H1-4, KRT79, DDX18, OGFR, RRP1B, UBE2E1, TPM4, CUL4A, KRT14, HAUS6, DYNLL1, MAGED2, GART, RPL7A, DDB1, POGZ, PGAM2, PGM1, LUC7L, KPNA2, KRT36, SART1, PSMD14, HSPH1, PLEC, RPS25, SFPQ, NUMA1, PRPF40A, HDAC1, BCLAF1, H2BC18, CKB, RPSA, NME1, SIX5, LRBA, PFKL, HNRNPA2B1, UBA1, SERPINB12, PRPF8, PHF12, DHX36, PCNA, ILF3, DDX5, GMPS, PDCD6IP, HAL, EIF3CL, ZC3HAV1L, POTEF, CCT2, ARG1, ALDOA, GTPBP1, SF3A1, PCBP3, POLR2A, ARL8B, ATP2A2, EIF3L, LYPD5, TUBB, SMARCA5, PCCA, RPS20, SAFB, TCOF1, SMARCD2, POLR3A, PTBP1, RARS1, EPRS1, MTA1, DHX15, EBP, TRIM28, RFC3, HSPB1, ZFP91, PSMA8, PPP1CB, DSP, RAC1, SBSN, ILF2, POLA1, DNMT1, SND1, A2ML1, SFXN1, ANXA2, ATXN2, HNRNPL, TBCA, AKAP17A, EFTUD2, FABP5, ANXA1, DDX6, TRMT1L, ARF1, RPS16, UBE2E2, CILK1, CDK1, KRT20, VIM, GTF3C1, RPL23A, H2BC5, MYH10, DKC1, PC, AGTRAP, TIMM50, HMGB1, MAPK1, PSMD12, WDR36, FGR, PRPS2, EIF5A2, ATP6V1A, PRKAA2, UTS2, YWHAB, SLC25A6, KDELR2, GSPT1, NOP58, G6PD, DCD, TTBK2, PSMD1, H2AC12, KRT3, TMX1, SORD, CTPS1, NGDN, CCT6B, ZC3H13, RPS19, KRT33A, UBA52, ZFR, YES1, TMA7, H2AC6, RECQL, THOC5, RPS9, S100A9, DDX23, ANKFY1, RPL10L, MYH11, SAAL1, CLTCL1, FLG, NKRF, GPI, RPP40, HSPA4, OTUB1, CS, RPN2, EDC4, NCAPD2, BAZ1B, TNPO2, CALR, EIF5A, SMC2, PTBP3, PSMC3, PUM1, KRT31, CTBP2, TRAP1, TCEAL4, MCCC1, NOP2, LCK, DAD1, CDK3, KRT77, H2AC7, HNRNPA1L2, AHNAK, CPNE3, RPL10A, SEC61B, THRAP3, EIF3C, ERMP1, CDK11B, GAPDH, CBX3, PRMT5, KIF1B, PRDX1, CTCFL, YWHAG, DSC1, SCGB1D2, RDH11, H2BC26, PSMC2, RANBP2, SSR3, RFC2, CTSD, FKBP4, H2BC11, RPL23, TUBA4A, RPS4X, PRDX2, ALB, ME1, KRT71, RPL17, TNPO1, DNAJC7, OXSR1, SNRPA1, RPL5, SEC16A, PSMD2, LY6D, COPB1, GLRX3, MYH9, PHF6, DNAJC8, PABPC1L, HBB, RTN4, NAT10, EIF3D, MCM3, RPL12, SNW1, TPM1, DPP9, EIF4G1, EIF2S3, EIF3E, GANAB, CHD4, STK36, GEMIN5, PLAA, SPRR1B, TARS1, RPS24, IARS1, RPS12, NSUN2, HSPA2, HSPA5, ACTBL2, TCP1, PRPSAP2, KRT32, CAT, SLC1A5, CAPN1, AP1B1, MAGOHB, KRT25, TSLIG3B, FLNA, CCT8, MCMBP, DOCK7, KRT16, APEX1, NCCRP1, API5, GLUD1, PFN1, H2AC1, CLN6, FSCN1, MACROH2A1, HCFC1, MDC1, AP1M1, POTEE, LTA4H, TOP2B, PA2G4, SNRPF, TMED10, IQGAP1, PSMA1, KRT2, RPS3, TDP2, YWHAH, RPL27A, PRDX6, SRRM1, RPS8, SF3B2, FYN, HTATSF1, PPM1G, RPS2, BOP1, SULT1B1, KRT73, MVK, UCHL1, EIF4E, RPS18, HSP90B1, PKLR, CLASP2, DDX54, H2BC9, TUBB4B, OTUD7B, VCP, RPS13, TMPO, LYN, GLMN, SEC63, RBBP7, XPC, ALDH7A1, TRIM58, SLC25A10, SDHA, HNRNPM, UBXN4, UBE2T, SF3B3, USP9X, SEPTIN7, LMNB1, PNO1, LMAN2, UBE2K, NAE1, FEN1, UMPS, H2AZ1, RPL28, UBE3A, PAICS, COPA, PKM, HCK, NUB1, POLD3, KRT26, EXOSC7, HSP90AB1, EIF5AL1, XPO5, CYRIB, SNRNP200, USP9Y, RPS6, SEC24C, RPL27, RPN1, WDR33, CALML5, NVL, SAP18, HSPA8, EEF1A2, KPNB1, ABCF2, COG2, KPLCE, KRT35, POTEJ, SAFB2, CDK2, NUP85, HSPA4L, DIDO1, HNRNPUL2, KRT17, PPIG, STRN4, RPS5, RANGAP1, H2BC14, RPL32, SRPK1, SBDS, NGLY1, S100A14, EEF1A1, XRCC5, UBA6, PGK1, SUPT16H, KRT72, IRS4, DHX57, RPS11, SENP3, AARS1, RAD50, HUWE1, AK2, RO60, RAB3GAP2, EIF5B, PHGDH, DARS1, ATXN2L, DSG1, BRD4, PES1, SERPINB3, RBBP6, ZC3H11A, NOP14, HRNR, TCEA1, PSME3, PPID, UFL1, DHX30, BZW2, PDCD11, DNTTIP2, DDX17, SMARCA2, AHCY, STRBP, S100A7A, BCOR, BMS1, SYNPO2, SUMO4, KIF5B, GPS1, CARM1, SERBP1, UBE2E3, TRIP12, MAK, RPL18A, WDR1, FLYWCH2, RHOA, MTA2, HNRNPA1, EIF2B1, TBC1D10B, INTS3, KATNAL2, TPM2, CDK9, EIF2S2, RAC3, GAPDHS, VDAC1, ATP4A, MYO6, UBA3, TALDO1, HMOX2, LETM1, NUP133, UBE2L3, EEFSEC, LUC7L2, CTNNA1, DDX56, H1-2, RPS23, CCT3, ARF3, BRIX1, COPS4, NMT1, H1-0, RPL10, RPL13, KRT12, ACTA1, FLNB, PRP4K, RBM28, ADAR, EMD, SLC3A2, TPM3, UBC, PLRG1, KRT5, SMARCA4, CDK20, RPS7, NME1-NME2, ALDH2, TKT, ZNF346, SLK, TUBB2A, SH3KBP1, HNRNPA3, CTH, TOP1, S100A8, TXNL1, ATXN10, SMPD3, STIP1, SLC25A5, KIF20B, GLUD2, PPIA, ABCF1, PABPC3, MYH14, KRT76, GTF3C4, SPCS2, PPIL4, EIF4A3, RBBP4, PCBP2, RPL34, EXOC1, SLTM, H2AZ2, PRMT8, HK2, ALDH9A1, RPA1, FANCI, HPRT1, CANX, FGFR4, HDAC2, TRPM8, KRT37, ATIC, LRRC59, PARP1, FLG2, RPL3, MTHFD1, SEC31A, RPL8, SAE1, XPO7, MAP4, LAMP1, SRP54, TUBB2B, SF3B1, LRPPRC, RPL18, RAD23B, VDAC2, XPO1, TUBA4B, STMN2, UBA2, FBL, ACACA, NUP98, ENO1, TGM1, SUMO3, HNRNPAB, TBC1D15, PGRMC2, DDX27, FDPS, HMGN2, ADRM1, VCL, HK3, UBE2O, ACLY, GNL3, GRM4, RPP30, TXN, KRT23, CUL4B, SET, POF1B, GGCT, RPS27

Column: mmc2.xlsx-Control_cells_03-Gene_Symbol
Genes (414): CA2, ACTB, PRPF6, PCBP2, ARF3, H2BC17, H1-3, RPS18, XRN2, KRT73, H2BC5, ZC3H11B, ALDOA, KPNB1, FARSB, RAD23A, RPS25, HSPA1L, RPL27A, LDHAL6A, TUFM, HMGN2, HUWE1, H2BC9, TOP1, LDHB, PRDX6, ACTA2, TUBB4A, COPG1, ARPC4, RPL5, RPS14, H2AZ2, CACYBP, MCCC1, RPL15, MATR3, RPS3A, YWHAE, S100A14, KRT6A, TUBB2B, TRIM28, PRDX1, H2BC21, TRMT1, RPS4Y2, RPLP0, SNRPA, EEF1A1, CCNT1, CCAR1, PHF6, RPL13A, RPL24, KRT77, H2AC12, LSM4, H2BC1, TUBB1, UBA1, KRT71, SLC25A5, FEN1, PFN1, EIF3A, EIF3D, H2AZ1, EPRS1, SEC24D, UBA6, CD36, ATXN2L, KPLCE, MYH10, HNRNPA1, SUPT16H, AP2B1, H1-4, H2BC18, RANGAP1, H1-6, RAVER1, UBE2S, SUMO2, HSP90B1, SUMO4, LDHC, ILF2, GPI, KARS1, RPL23A, FLG, ACTG1, H3-4, KRT13, RPL11, JUP, TUBA1B, CALML5, ANXA2, H2AC6, ZC3H11A, EEF1G, RPL6, POTEI, HSPA8, NOC3L, SND1, HLCS, PFKM, RPS19, H2AC1, ADAR, PKM, DDX18, UBE2E3, RAN, HNRNPCL1, CS, LPL, UBE2E1, MACROH2A2, LONP1, H2BC14, HNRNPA2B1, H1-5, CSE1L, HNRNPC, HRNR, RPF2, RPL8, PPIA, RFC3, TOP2B, TUBA1C, YARS1, RSL1D1, CAT, PGD, DDX21, UBC, CARM1, TMPO, RPL35A, TUBB8, FLG2, PARP1, RBM25, VPS13D, ACLY, TOP2A, APEX1, FKBP1A, TNPO1, H2AC25, AHCY, ACIN1, YWHAQ, NAA15, TUBA3E, SLC25A31, KPNA2, RPS13, H2BC11, H2AX, KRT10, MARK2, SNRNP200, RPS4Y1, EIF4A1, SLC25A6, KRT3, NOP56, H2BC3, AK2, DIS3, MKI67, ALB, KRT79, H2BC12, H2BC15, CKAP5, RPL7A, HSPA2, H2AC7, PC, PGK1, RPL9, POLD1, ACACA, CTPS1, KRT28, PSAT1, PRKAA2, AARS1, NUP153, RPL13, CRYZ, ASNS, RPL14, RPL4, THRAP3, HNRNPL, IARS1, RBBP6, UBE2K, DHX15, CBX5, PSMD4, PGM1, COPA, YWHAG, ST13, KRT26, PAICS, KRT74, RPL19, NPM1, HSPA6, TUBA1A, STRBP, CLTC, SLC25A4, RPN1, DDX24, ARF1, TUBA4A, RPS4X, PPA1, UBA2, OTUD4, MYH9, TCOF1, KRT17, SF3B1, RPS8, SMARCA1, POTEF, KRT16, PYGB, PA2G4, HMGB1, H2AC20, UBE2L3, H2AJ, RPL7, FBL, DARS1, KRT24, DHX9, KRT2, MAGED2, RUVBL1, TUBB2A, CCT4, RPL12, LBR, KRT72, PHGDH, RAD23B, TUBB6, UBE2N, PKP1, FBLL1, RPL27, EIF3C, SF3B2, NOP58, RPL32, CCT3, CTCFL, KRT1, DCD, S100A8, KRT19, RPS16, KRT12, SFPQ, PSMC1, H3-7, KRT27, RPS23, RPS11, XRCC5, NCAPG, ACTC1, SRRT, TMED10, UBA52, CFL1, ATIC, PRKDC, VDAC1, DSP, YWHAH, PCCA, RPS3, NUCLEOLIN, PSMA1, RPL10A, RPS9, EIF4A3, KRT75, HSP90AA1, DNAJC7, KRI1, KRT25, CASP14, YWHAB, HSPA4, U2SURP, CFL2, SMC3, KRT76, SFN, EEF2, H2BC26, EEF1A2, EDF1, ATXN10, PCNP, LTA4H, PRDX2, HNRNPD, CSTF3, EIF3CL, KRT9, SMARCA5, RPS12, API5, KRT78, MAPK1, SLC25A11, RAB35, SUMO3, ZNF280C, ADSL, HNRNPA1L2, BAZ1B, RPL36, POTEJ, ACTG2, NEFH, BZW2, KRT14, CEBPZ, ACTBL2, YWHAZ, FER, EIF3L, UBE2T, TGM3, MUCL1, MTREX, RPL17, RPS27A, PES1, PPP2R1A, UBB, HNRNPU, UBE2NL, H1-1, ACACB, PGRMC1, CAND1, DEK, LDHA, RPL18A, H2BC13, POTEE, RCC2, RRP1B, CDK1, C1orf35, HSPB1, FABP5, XPO1, SNRNP70, POLR2B, MTHFD1, TXN, ACP1, DSG1, TUBB, BCOR, ILF3, RPS27, ASS1, DSC1, ACTA1, RBM34, TUBB3, GPS1, GAPDH, RPL3, IK, HNRNPK, RPL18, H1-2, TARDBP, KRT15, H2AC21, SBSN, CTNNBL1, PSMD6, HSP90AB1, KRT6B, UBE2E2, RPS2, TUBB4B, VARS1, KRT5

Column: mmc3.xlsx-PSM_ratio_and_-LogP-GeneID
Genes (1827): LAS1L, ELOA, RAB28, SUCLG1, CCT3, SLC30A7, MRE11, NUP155, C1D, CBX3, PKN2, LMNA, IPO9, FABP5, SRP9, OTUB1, KRT5, CREBBP, TGM1, CALD1, COG5, STMN1, TRMT1L, NUP188, PRPSAP2, TMCO1, ALDH18A1, SRM, DRG1, H2AC20, PRDX2, HNRNPH2, GNL3L, GPATCH8, C1orf35, SERPINB4, RPL4, SLC25A11, AZGP1, PCNA, CALML3, FANCD2, HBS1L, SAP18, DPM1, RRM1, CCZ1, VAT1, GRWD1, ACTR2, NCAPG2, GAPVD1, VDAC3, EIF3K, TXNDC12, SMC2, CYRIB, CTBP1, ZC3H7B, FBL, RPN2, SMU1, DHX38, FSCN1, HEATR6, POLR3A, RAD50, PSMA4, SEC24D, CKAP5, ANP32A, DDX5, AKR1A1, CMTR1, CUL3, CBLL1, CAPRIN1, HSPD1, BUB3, LONP1, NCAPG, TLE3, PPAT, SYMPK, MIA3, DHX57, MTREX, MYO6, PYGB, RPL7, ARL6IP5, ARL8B, GPS1, AGAP3, INTS1, PDE12, NSA2, UBA1, SEC31A, ARMC8, DDX55, PTK2, PRDX1, SRSF4, OSBP, CCNB1, ARGLU1, DCHS2, MAGOH, PUM1, ZYG11B, RPRD1A, DHX16, SERPIND1, SSRP1, PALD1, MFN1, RAD54L2, SALL2, KRT3, SARNP, TMEM9, PFKM, KRT9, SYNPO2, LBR, DHX30, RLIG1, SUPT6H, C18orf21, LUC7L2, STT3A, CPSF1, PSMD1, GGH, HNRNPA3, GCFC2, USP24, PARG, ZNF579, CMSS1, AP3D1, SCGB1D2, POLR2E, EIF3A, GRM4, EMD, IPO5, TLN1, ALDOA, COPS4, EIF3L, TCAF1, ASS1, HRNR, GYS2, ASNS, RANGAP1, HSPA6, BCAP31, HNRNPU, NUTF2, GAREM1, YBX1, VPS13D, RPSA, WDR48, CAPN8, SP2, KRT38, NGDN, CARM1, COPS5, RPP40, CKMT1A, NUP133, TP53I11, TMEM68, RFC2, H3-7, SBF1, CDK1, RFC4, MPDU1, DIAPH1, RPRD1B, PSMA6, CLN6, CDK12, NKRF, ZNF512, NEB, RACK1, BRINP2, ACACA, NFX1, DDX39A, DRG2, LTF, SF1, GC, GTF3C1, PGRMC2, TMEM43, ARMCX4, ACTB, NOC4L, ARFGEF1, PDXDC1, KIF20A, RPL35A, TSLIG3B, PRMT7, ZNF768, SLC39A7, UBAC1, BOP1, ATP5F1A, SART3, THOP1, APOB, IDH3A, COPS2, ACIN1, RABGGTB, UBE2N, LARP1, GALNT16, MDH2, RPL18A, SRPK1, NMT1, CTPS2, RIMOC1, NELFB, PES1, ADRM1, RPLP2, NAE1, UPF1, GTF2H2, SEC61B, NUDCD1, GEMIN2, WAPL, NSUN2, MDN1, SESN2, UBE2C, LRPPRC, IDI1, CDK9, CCT5, ITGA10, PPAN, CASP3, RAB5C, DYNC1I2, ZNF346, COASY, DDOST, SMAD5, NUP43, HINT1, GNAS, PKP1, CNP, AIMP2, PGAM1, YY1, ATRX, XRCC6, RPL12, NOM1, SRP72, CRCT1, PPME1, SMS, SSB, NUP107, RHOT1, LRRN4, PREP, BZW1, FANCI, NOC3L, ARF5, USP5, TEX35, ARCN1, FLNB, STAT3, KIF23, INTS3, CIRSR, MED30, THOC2, THOC5, LDHB, SRPRB, TAB2, NAA15, SRPRA, RPL10A, H1-2, NGLY1, SPOUT1, RPL24, RAB2A, HP1BP3, PAFAH1B3, HNRNPL, EEF1G, MAD1L1, MIPEP, RPL7A, ATP2A2, CDC73, VPS35, S100A8, RPS23, RAI1, NUCLEOLIN, MRM3, RAB8B, TRAM1, MCCC1, BAG6, CDKN2A, PPP1CA, PRPF8, TUFM, CNOT11, RPS7, PRPF3, ACTR10, CBX5, SYNGR2, NEDD8, GTPBP2, TUBGCP2, ELAC2, LAMP1, CCAR2, MCM4, NUB1, VIM, EBP, WRNIP1, HSP90AB1, RNF40, PHF3, CPNE3, DYNC1LI2, CXADR, DPP9, PRPF38A, CA2, PI4KA, MARCKS, LORICRIN, CARS2, MYH9, WDR43, SAFB2, GEMIN8, METAP2, TIMM50, CTCF, OTUD7B, CEP162, HCFC1, STRBP, NCAPD3, NOP56, KRT6B, SEC61A1, MUCL1, FKBP1A, USO1, DCTN1, CNIH4, FDPS, SEC22B, PC, CHD2, KRT17, H2AZ2, EIF5A2, RANBP1, ZEB1, CXXC1, ZC3HAV1L, SEC23B, MAT2A, SMC4, ERCC2, RRM2, NOC2L, SAAL1, DBR1, DSC3, CORO1C, HNRNPAB, RAB13, TMED10, NUDT12, MID1, PLEC, MORF4L2, USP48, NPM1, SF3B4, TBL3, LMNB1, TCF25, VKORC1L1, MYG1, MSH3, CSTA, RPS2, CTBP2, AP2A2, ZBTB11, U2SURP, JAM3, RTCB, AP1B1, ATP6V1B2, CHEK2, ACLY, AP1M1, PRDX3, RUVBL2, ATG3, TMEM165, FLG, TMA7, HDAC2, PA2G4, PGM1, LRBA, NDUFA10, UTS2, KIF5B, DKC1, BOD1L1, TBCA, NUP93, MSMO1, DLD, EXD2, RPS27A, PCCB, KIF1A, H4C1, PSMD3, KRT2, DOCK7, ACTR1A, AK6, RAD21, XRN2, CCT4, SEC24C, SCAMP3, RPF2, POP1, RPL5, PPID, NSFL1C, DDX1, TOP2A, PFN2, EDRF1, KTN1, SDHA, NPEPPS, SBDS, SEPTIN7, DDX24, DCUN1D5, NVL, YWHAH, S100A9, CPA4, LUC7L3, RPL14, ACACB, YLPM1, PNN, NKAPD1, PPIG, HSPA4L, ZC3H18, RO60, RSL1D1, BPNT1, ATXN2, TDP2, ZMPSTE24, HSPA1B, TMEM33, UBTF, EIF3D, RPL28, RPL3, GCLM, ZNF280C, TOP1, DDX42, VKORC1, RBM12, EIF3E, CD36, DHX15, SFPQ, ADH5, APEX1, SAE1, RPL36A, ASAP2, SUPT5H, MBOAT7, PSMC2, COX4I1, FKBP8, CTH, TRIP13, CSDE1, HNRNPUL2, PSMD10, DDX23, DUT, NAP1L4, RPL11, VPS4B, HSPA1L, OTUD4, CUL5, NONO, DCPH1, MBNL1, ORC4, EXOSC1, AP2M1, PRRC2C, NUP153, RPS18, SMC5, SRP54, SMPD3, NCAPD2, GLUD1, BAZ1A, PHKG2, UBE2Q1, UCHL5, SLC1A5, EML4, TNPO3, SUB1, RAB10, CIT, ADSL, PVR, FBLL1, PRPSAP1, PRSS1, H2AX, ELP1, EIF3C, ATXN2L, H1-0, SRRM1, COMT, RPL30, MCM7, SORCS1, VDAC1, SEC13, KRT19, FEN1, RPL22, NCCRP1, NTHL1, TRMT112, ERBB4, TPM4, SSR4, AHNAK, IGF2BP1, DDX56, USP36, C3, SAR1B, RPS24, SPRR1B, NOP14, TUT4, MTA1, MTX1, RAB8A, RAVER1, KLF15, DHX36, GMNN, CHD1, TSPOAP1, NASP, EIF4G1, NUP85, INPP4A, TRA2B, BYSL, HDGFL2, RBM17, SUPT16H, RPL31, PSMA8, ELOC, CAGE1, CHTF18, PSMD14, RPS6, KIF2A, GNL3, PLS3, PHIP, UCHL1, SULT1B1, SCYL1, EIF2AK2, EEF1A1, MAPK15, CTDP1, MACROH2A1, CUL4B, NKTR, MAGED2, VARS1, SPAST, SMC3, CARS1, YWHAB, PSAT1, MCMBP, TSR1, ILF2, IDE, EML2, KRT82, RPS3, ZNF687, KPNA2, SFN, RBM12B, SORD, PPIL4, HNRNPH1, PSMD12, ADISSP, ALDOC, MGA, SENP3, RAB21, SMARCA4, STIM1, PPIP5K2, SPTBN1, HUWE1, TMX1, NMD3, CAND1, PDHA1, ARPC2, ABCF1, UBXN4, TM9SF1, ANXA6, YWHAZ, UCK2, TXN, OGDH, RPL32, RAN, H3-3A, POLR2A, EDF1, SMARCA5, TRIM28, CHD8, VCP, DNMT1, DDX46, COXFA4, HSP90B1, GDI2, RAB35, NDRG1, PCMT1, SF3A3, ZCCHC17, RPL8, HAUS6, JUP, MGST2, YBX3, H2AC25, COX7C, ZNF451, CDC37, UBE2Q2, SET, EIF2S3, MCM2, ALDH7A1, EPB41L3, PSMA1, CERS2, LPL, NOP2, IPO4, CACYBP, BRD1, HNRNPK, ZC3H11B, RPL34, HPRT1, FKBP4, DSG1, HMGB1, RPL18, PARP1, DNAJA1, GSDMA, ARHGAP17, UBE3A, SLC25A5, AP1S1, CRYZ, SLC41A3, GLRX3, IFT81, ZC3HAV1, EMC8, TRIM58, HSPB1, MCM5, ATP1A3, PARP2, AMOTL2, EXOSC10, TRIM65, SDE2, DEK, LTA4H, ANXA2, POP4, MKI67, TBC1D10B, CEP170, EPRS1, RPLP0, PFN1, PRMT1, GALNT5, SEC24B, DDRGK1, TMEM259, KDELR2, RTN4, LMAN2, MAP4, PRPS2, SPCS3, SART1, CNOT1, PKHD1, RAI14, ABHD10, RAB3GAP1, HNRNPA0, TBCB, HMOX2, ACTR8, PPP5C, PABPC1, YARS1, GGCT, BZW2, SBSN, KRTAP13-4, TUBA1C, IPO7, MOV10, THRAP3, EDC4, POLR3E, PITPNB, ZNF562, SYNCRIP, CDK5RAP1, A2ML1, DDX18, KRT32, SACM1L, GPI, BRD4, BCLAF3, DHX8, IK, ALKBH5, RPS5, PDCD11, CAMK2G, TIMMDC1, DCTPP1, TTK, KRT80, RPN1, H2BC21, SLC7A1, SNRPD3, CCAR1, MRI1, WDHD1, CCT6A, CDK4, GNPDA1, LMAN1, ALOX12B, PHKB, HNRNPA1, UBE2M, CCT8, HMGB2, PAXBP1, POLR2H, QARS1, EEFSEC, ZNF592, AAAS, GLE1, UBE2E1, RPS15, SPART, PGM2, IARS2, PSMB1, WTAP, RANBP9, MAP4K3, CTNNB1, CST6, HNRNPR, SNU13, TRIR, RNASEH2B, SEH1L, UTP3, EIF5, STK36, PRPF6, RBM15, CYB5R3, MAZ, CLASP1, GEMIN5, GPD1L, POLA1, CALML5, HMGB3, TBC1D23, SEC16A, EIF3M, AIP, MAPRE1, DAB2IP, PIGR, SARS1, KIF11, VDAC2, RPS12, KRT27, EP300, PPP4R3A, MYH14, LGALS7, ISG20L2, BCLAF1, UBXN1, SMARCA1, TPI1, GLTP, NNT, ZNF629, AKAP17A, EIF3B, CCT6B, MLLT3, URB1, RRP1B, SF3B1, ATP6V1H, CHID1, KATNAL2, ZC3H11A, DDB1, CCNT1, SLC3A2, L3MBTL3, ANKFY1, CCNA2, XPO7, RPUSD1, METAP1, ILF3, CENPC, SP3, DDX21, MTDH, BCOR, TTLL12, DDX50, DYNC1H1, COPA, CDC5L, ALDH2, SRRM2, ABCE1, SGPL1, WDR33, TSLIG3A, RGPD3, ZC3H13, DUS3L, UTP25, ANAPC4, HNRNPD, DDX17, PSMC5, TYMP, RAB1A, KARS1, PPA1, GTPBP4, SMC1B, IBTK, DDX52, BRIX1, PRPF19, TBC1D13, PELO, BABAM2, CRYL1, SNW1, EIF2B4, NUP160, COPG2, TUBA4B, RRP9, UBE2E3, KIFBP, NELFCD, XRCC5, AHCYL1, CHAF1B, GM2A, PDS5A, DLGAP5, TMPO, PPP6R3, ZFP64, TCOF1, LY6D, UBE2O, EXOC1, TTN, HSPA14, GNL1, GFPT1, MRPL14, PSMA2, MECP2, CUL1, UTP20, SIN3A, DDX10, ATP1A1, CR1, HMGN2, UBE2L3, LZTFL1, UBR5, SAFB, KRT14, WDR46, RPS14, PRXL2A, GMPS, ZFR, MACF1, KRT13, IARS1, ASCC3, DYNLL1, TMEM205, AURKB, ACTN1, DARS2, MARK2, ACTR3B, IPO11, RTN3, GLMN, FHL1, FES, SNRPA1, AHSA1, GART, PSMD11, PSMG1, RECQL, CCDC47, VPS51, H1-4, WDR36, RAD23A, COG2, SIK3, NIFK, HAP1, EIF3CL, ARHGEF2, RPL27A, EIF2D, STX4, RPL13A, CHD4, TBC1D15, EEF2, DXO, CFL1, CDSN, H2BC26, KRT6A, AFMID, SUMO3, UBE2L5, MTMR6, FTSJ3, PCID2, ANKRD17, RPS19, TRIP12, FAM120A, RPL27, GSTK1, GSPT1, SUZ12, CDK5, NUSAP1, NAA50, RPL9, CSNK2A2IP, PAPOLA, LMNB2, ANXA5, SCLY, RNH1, MCM6, PTPN11, ZNF503, PPA2, SLTM, PLRG1, NUP88, SMARCC1, SF3A2, IMPDH2, COLGALT2, NDC80, SERBP1, PDS5B, POLR1B, SMC6, MTCL1, AP3M2, ASCC2, PRAF2, SRP68, PSMD6, SP1, NCLN, ERMP1, ADAR, PRKCD, SMARCD2, RPS13, DUSP3, PAFAH1B1, ATP5F1B, PLXNA3, HM13, SATB2, MED7, CDC45, DSC1, RRP1, PYGL, RBM28, S100A14, TXLNA, CDC42, DNM2, ANXA7, RREB1, RAB39A, PPP2R2D, PRDX6, ARPC1A, EDARADD, PSMF1, EIF2B1, EXOC5, TRMT2A, PCNP, OGA, PFAS, CPOX, KRT77, PGRMC1, BPTF, CAT, SLC25A10, UBA6, AKR7A2, DNPEP, PSMD2, TP53, GATAD2B, BLVRB, THOC1, ANLN, DDX41, RPS17, XPNPEP1, DDX51, ATAD1, PPM1G, ZW10, IPO8, SMC1A, GSK3A, MARS1, DHX37, MCM3, HBB, RPS26, RPAP3, MOXD1, PLS1, SLC30A5, AP2B1, HSPA4, HMCES, RNF20, CS, DLG5, FLII, CBR1, JPH1, SH3KBP1, NARS1, UBE2T, HSPBP1, CCT7, XAB2, PGK1, THUMPD1, KRT16, NAA25, KPNB1, SFXN1, CSTF3, CHAMP1, DYRK4, H1-10, RCC2, USP9X, NUP98, MYO1D, HNRNPA2B1, PAPSS1, PUS7, ACTR3, ATP8A1, AIFM1, BTN1A1, SPRR2D, LARS1, PARK7, RAP1B, MMS19, TAF2, KLB, DIS3, LYST, RPA1, SEMA6B, MDC1, SLC25A3, DHCR7, ECPAS, ACP1, HNRNPM, H2BC18, SURF2, UBR4, PGD, PIK3C2A, RPL29, HDAC1, SPCS1, CUX1, CHMP1A, SMARCB1, EIF2S2, VAPB, GLO1, CNDP2, BLM, HNRNPUL1, INTS4, GNA12, SIGMAR1, EPB41L2, TXLNG, TBCE, LSM4, CDX2, PAK2, LIG1, RUFY1, PRKAA1, ELMOD2, PSMD4, GPHN, PRKDC, PLAA, SNED1, FKBP5, RBM33, ARF3, DDX6, RPL13, USP9Y, KIF2C, TCP1, SMARCC2, EGFL6, HAGH, UFL1, CTSL, KRI1, CKB, GRIP1, PCBP1, RPL21, ACO2, PGAM5, RPS16, MACROH2A2, CDK2, GTF3C4, APRT, CDC27, RPAP1, MTHFD1, UBA3, PPP1CB, COX6C, POGZ, PRPF38B, WDR6, EEF1A2, SNRPF, RPL7L1, POM121C, KDM3B, ALB, DSP, SCFD1, MAP2K1, TCEAL4, RPS3A, PRSS3, ANXA1, RPL10, CUX2, PSMB6, AMPD2, SPCS2, IDH3G, PPP1R10, KHK, RBBP7, RPS25, CCT2, CBR3, DDX59, YARS2, XPC, RPL15, PDCD6IP, NDUFB11, EPB41, BRCA1, DDX39B, PKM, BSG, TMED4, CAMK2D, NOP58, FGFR2, RAF1, LETM1, XPO5, CEBPZ, PWP2, WNK1, SEPTIN11, TARDBP, PSMD13, DNAJC7, CTPS1, NOL11, RAD23B, KHDRBS1, RBM26, RPL23A, SPAG5, OGT, DNAJC8, PRPF40A, RUVBL1, CAPZB, REEP5, MRPL2, SRRT, PPP1CC, UBE2E2, MVD, CWC22, ATIC, WDR1, ARPC1B, FAM162A, RAC3, ELAVL1, LYPD5, AK2, PRKAA2, TXNL1, RBM34, ZNF292, TLK2, AFG3L2, MYCBP2, LRRC59, YTHDC1, ELAVL4, RAE1, TBCD, EIF5A, KRT1, UMPS, EXOSC9, CPSF7, USP34, CAD, RPS10, PCCA, CKMT1B, PHF8, PFKL, VRK1, POLR3B, IQGAP1, PSMD7, CTNNBL1, CRYZL1, RBBP6, DHRS7, FHIP2A, XPOT, PRKN, PTBP1, NUMA1, EXOSC7, MPG, HAT1, SUMO1, MARK3, ACTG2, SUMO4, ERP44, TMEM41B, TOMM70, DDX47, TMEM245, PCIF1, DNM1L, PLD3, PSMC3, DEGS1, CLIC4, AMOT, DAD1, SF3B2, DYNC1LI1, SNRNP70, SERPINA3, EIF4A3, MDH1, SNX5, STT3B, SNRPB2, DDX54, XRN1, SF3B3, TRAPPC8, PSME3, AHCY, PEBP1, UBE2K, OGFR, ABR, MAPK1, GTF2I, UBE2NL, CHD1L, NCKAP1, ANK3, AQR, ORC5, OAT, NME1, HGSNAT, SLC25A6, MYH10, PPP3CA, TPM3, CIP2A, TUBG1, RBSN, TMEM160, FLCN, TTC5, HPX, YIPF5, GET3, API5, SNRNP200, HTT, TMED9, XPO1, TKT, TRPM8, CRNKL1, ERO1A, POLD1, TGM3, PPP2R3B, PAICS, UBE3C, UCHL3, TBX18, HSP90AA1, NCDN, HLCS, CYC1, FUBP1, SERPINB3, ARIH2, SND1, MTA2, COPB1, PRKACA, BAZ1B, CNOT9, TALDO1, LCOR, RPP30, MAT2B, ZNF207, TIPRL, EIF4E, SOD1, SPAG9, LYPLA1, TELO2, PYCR3, CLIC1, KRT72, RBBP4, KAT7, RANBP2, EFTUD2, GOLGB1, HACD2, TRMT6, RPS4X, GARS1, NFXL1, BAIAP2L1, NCOR2, SHROOM3, KIF20B, MVK, AGTRAP, SLC16A1, RANBP6, YWHAE, ACSL4, GLOD4, HSPH1, MAP7, TRIM41, SURF4, FLNA, SNRPD1, RPS9, MTARC1, CSNK1E, UTP18, VCL, ARPC4, RPL17, TM9SF3, TSN, KIF4A, AGL, VPS29, UQCC4, SNRPC, TCEA1, POLD3, SEPTIN9, ENSA, ACADVL, GNB3, PSIP1, PMF1, EEF1B2, FER, YWHAQ, PTPN23, PLA2G4A, TNPO1, VEZF1, PTDSS2, CAPZA1, CKAP4, RAB15, MMP16, RPL37A, MT-CO2, ALDH9A1, AARS1, PRP4K, TUBB4B, KIFC2, OXSR1, WDR3, FARSB, POLR1A, MSH2, USP7, CDC16, SPNS1, PITRM1, PHGDH, SF3B6, ST13, CLTC, HK1, USP19, RELN, GLA, EIF5B, TIGAR, RABGAP1, UQCR10, STAG2, ATP5PB, NCKIPSD, ZFPL1, DNTTIP2, HEATR1, SLK, STIP1, KCNK10, TRMT1, DIDO1, PEX11B, SDF2L1, EPPK1, NOLC1, MAPK8IP3, SCML2, CALR, POLR2B, TBC1D4, RHOC, SHMT2, GYS1, RPS15A, RNF5, BCORL1, HNRNPDL, WARS1, UBAP2, FASN, CLTCL1, RPL26L1, TPR, STMN2, CLASP2, GANAB, MLEC, WASHC5, HSD17B10, DHX9, CTTN, HNRNPLL, DCTN4, KPRP, TMEM97, PHF6, EPHX1, CAPN1, ROCK1, QRICH1, MUC19, PCK2, ACTN4, TTI2, TRAP1, HSD17B4, RAB3GAP2, CDC42BPB, CDK11A, HAL, GALM, HEATR3, S100A7, ZFP91, NAT10, VAC14, EEA1, UGDH, RRP12, HDGF, TP53BP1, LDHA, WDR76, GAPDH, ATP13A1, FMO2, UBA2, CASZ1, EPG5, EIF3I, TRIM33, FLYWCH2, LEMD3, KPNA6, TOP2B, TRRAP, HADHA, ARHGAP1, KLHDC4, PSMC6, NCBP1, MED23, G3BP1, KHSRP, CENPF, HNRNPC, WDR11, USP47, PPP2R1A, ATP5MF, UNC45A, STRN4, CUL2, DCD, PHF12, ITGA6, STAT5A, HARS2, PPIA, REPIN1, UBE2S, ATXN10, KRT78, VLDLR, PCBP2, RPL36, HTATSF1, SNRPA, TUBB, H2BC12, ANP32E, ENO3, RPS11, PFKP, ATP5MK, RPS20, IRS4, DARS1, RPL6, HDHD5, CIDEC, CSE1L, EDC3, CHERP, RRM2B, NUP205, STRAP, RPL19, GTPBP1, DDX3X, SSR3, COPS3, ARF4, ABCF2, KIF1B, CYFIP2, ROCK2, GNL2, ATOX1, BMS1, FOXJ3, DVL1, ALG5, SLC25A1, ARG1, PRDX4, NSD2, RASSF7, RPL23, EXOC4, COPS7A, ALG6, EIF4A1, MEPCE, NAP1L1, SF3A1, IDH2, DDX27, ZNF703, HOOK1, SEC63, ZRANB2, KRT10, RDH11, RPS8, WDR5, HACD3, ME1, GNAI1, CTNNA1, NEMF, G6PD, COPB2, LYPLA2, PNO1, RCC1, RFC1, SUGP2, SLC38A2, BTAF1, FLG2, SLC7A5, CANX, MATR3, RPS27, RARS1, HBA1, ELP2, RBM25, MORC3, ZMYM4, EMC1, RFC3, ZFX, PRMT5, CASP14, PRKAG1, WDR18, PGLS, POF1B, KRT8, ATP5F1C, FBRS, TEX10, SEC23A, SPTAN1, COPG1, CFAP20, ATP6V1A, PSMA7, FXR1, RNPEP, KPLCE, FIP1L1, TIMELESS, SERPINB12, ACTL6A, KNTC1, KRT71, MZT2B, CHUK, MSH6
